Source: Rummagene, which extracts columns of genes from supplementary tables. Genes are given as human symbols even where the study used another organism, and not in the table's order.

Genes (5): CCL2, IL10, IL2, IL4, IL6
Column: 1742-2094-5-8.nxml--Cytokine_or_Chemokine
Caption: injection into the SN there was a significant increase in SN IL-1β [t(11) = 6.**2**]  Striatum tissue ELISA. Levels of cytokines/chemokines in the striatum12 days following an intra-nigral injection of LPS/saline or intra-striatal injection of 6-OHDA/salineIL-1βMCP-1IL-4IFN-γIL-10IL-2TNF-αFractalkineIL-6

Paper: PMC2292163
